Source: Rummagene, which extracts columns of genes from supplementary tables. Genes are given as human symbols even where the study used another organism, and not in the table's order.

Genes (13): ALDH2, ALDH3B1, BAX, BCL2, CASP3, CASP9, CCL2, CYP1A2, CYP2A6, CYP2E1, EPHX1, GSTM1, NQO1
Column: JAT-45-1770.nxml-TABLE_1-Gene_tested

Paper: PMC12319474
